Paper: PMC9716673
Source: Rummagene, which extracts columns of genes from supplementary tables. Genes are given as human symbols even where the study used another organism, and not in the table's order.

Column: 13148_2022_Article_1368.nxml--Gene
Caption: correlation (pSegmFDR < 0.05) of gene copy number values in the imprinted region at 20q**1**  Results of Spearman correlation analysis of continuous copy number values of the imprinted genes with log(IC50) satisfying pSegmFDR < 0.05 and Spearman |ρ|> 0.3MIR298GNAS-AS1MIR296GNASPSIMCT-1HM13BLCAPNNAT
Genes (5): BLCAP GNAS HM13 MCTS2 NNAT
